Gene lists read by software from the paper's tables and supplementary files (Rummagene). Names were converted to human gene symbols, whatever the organism studied; row order is not kept.

Genes (20): ANAPC5 ATP5F1A BCL2L1 BTRC CCT4 CCT8 EEF2 FBXL20 HECTD1 HSPA4 HSPA9 HSPD1 LONRF1 MEX3C MRPL4 PSMC2 RNF213 UBE2N UBE3A UBE3C
Column: DataSheet1.docx-2-Gene
Caption: Click here for additional data file

Genes (51): AGPAT3 ALDH6A1 AMBRA1 ATPAF1 BCL2L11 CAMKK1 CLN8 CNBP CRK CSGALNACT1 DCTN5 DPP8 ECD EEF2 FBXL20 FXR1 GABPB1 GLYR1 GRB2 HSPA4 ING1 KAT2A KCND3 KIAA1958 LDHA LGALS8 MKRN1 NAV1 NUDT21 PAFAH1B2 PAICS PATZ1 PDPK1 PER2 PPARGC1B PRKCA RBM33 RRAGD SLC6A4 SOCS6 SPATA2 TIAM1 TLE3 TRMT2A TRMT5 TRPS1 TSC22D2 UBE2N UBE3C UEVLD ZNF516
Column: DataSheet1.docx-3-Gene
Caption: Click here for additional data file

Genes (43): AGPAT3 ALDH6A1 AMBRA1 ATPAF1 BCL2L11 CAMKK1 CNBP CRK CSGALNACT1 DCTN5 DPP8 ECD EEF2 FXR1 GABPB1 GRB2 HSPA4 ING1 KAT2A KIAA1958 LDHA LGALS8 MKRN1 NUDT21 PAFAH1B2 PAICS PATZ1 PDPK1 PER2 PPARGC1B PRKCA RBM33 RRAGD SOCS6 SPATA2 TIAM1 TLE3 TRMT2A TRMT5 TRPS1 UBE2N UEVLD ZNF516
Column: DataSheet1.docx-4-Up_regulated
Caption: Click here for additional data file

Genes (14): BCL2L1 CLN8 FBXL20 FMNL3 GFRA1 GLYR1 KCND3 MYBL1 NAV1 PDZD8 SLC6A4 TGFBR3 TSC22D2 UBE3C
Column: DataSheet1.docx-4-Down_regulated
Caption: Click here for additional data file

Paper: PMC8882369
